Paper: PMC11263697
Source: Rummagene, which extracts columns of genes from supplementary tables. Genes are given as human symbols even where the study used another organism, and not in the table's order.

Column: 41467_2024_50420_MOESM9_ESM.xlsx-Data_6-Supplementary_Data_6_Sequences_of_primers_and_TaqMan_probes_for_RT-qPCR_assays
Genes (48): ABCD2 THBS2 LDLRAD3 CDCP1 SLC9A2 GRPR KCNK10 IL6 CDK5R1 COL1A1 HSPA6 FGR MAP2K6 TRIB2 P2RY1 CELSR1 CCDC74A QPCT DNAJB1 UTS2 GABRA4 PPIC STAG3 ASPA CCN1 BTN1A1 ABCA1 PLXNA2 IL18R1 LTAP1 NGFR TBXT RAB32 EYA2 JUN CD180 RB1 CHGB GTSF1 TRAF1 CD80 DPYD ACP3 VAV3 HOXA5 PTPRB SPIC GSX2

Column: 41467_2024_50420_MOESM9_ESM.xlsx-Data_6-Unnamed_1; 41467_2024_50420_MOESM10_ESM.xlsx-Data_7-Unnamed_2
Genes (48): RAB32 CCN1 IL6 THBS2 GTSF1 MAP2K6 GABRA4 CCDC74A LOC102723407 SLC9A2 P2RY1 CD180 LDLRAD3 RB1 PPIC CDCP1 CELSR1 BTN1A1 GRPR DPYD ACP3 FGR SPIC TRAF1 VAV3 CHGB DNAJB1 TRIB2 PLXNA2 STAG3 QPCT ASPA JUN HSPA6 CD80 GSX2 ABCD2 UTS2 KCNK10 NGFR PTPRB HOXA5 EYA2 IL18R1 ABCA1 COL1A1 CDK5R1 TBXT

Column: 41467_2024_50420_MOESM10_ESM.xlsx-Data_7-Supplementary_Data_7_TaqMan_datasets_for_the_Quartet_samples
Genes (47): SPIC ACP3 DPYD COL1A1 CD180 JUN THBS2 GABRA4 TBXT RAB32 P2RY1 CDK5R1 CCN1 CD80 STAG3 RB1 KCNK10 FGR SLC9A2 CDCP1 BTN1A1 GRPR CHGB LDLRAD3 PPIC HSPA6 HOXA5 ABCD2 VAV3 GSX2 GTSF1 PTPRB ABCA1 NGFR UTS2 CELSR1 MAP2K6 EYA2 IL18R1 QPCT CCDC74A ASPA DNAJB1 TRAF1 TRIB2 IL6 PLXNA2
